Gene lists read by software from the paper's tables and supplementary files (Rummagene). Names were converted to human gene symbols, whatever the organism studied; row order is not kept.

Genes (26): CCL1 CCL22 CD36 CXCL10 HEXB IRF1 IRF2 IRF5 IRF6 IRF7 IRF8 IRF9 LAMP3 LGI2 MYLIP NANOG NR4A3 P2RY12 PLIN2 PODXL POU5F1 PPARG TMEM119 TNC TREM2 TYROBP
Column: ALZ-22-e71117-s005.docx-6-Gene_name

Genes (298): ABCA1 ABCD1 ABCG1 ABLIM3 ABO ACAT2 ACKR2 ACP2 ACP3 ACVRL1 ACY3 ADCY1 ADGRG1 ADGRG5 ADM ADRB2 AFAP1L1 AGR2 ALDOC AMOT ANG ANKRD22 APOC1 AR ARHGAP20 ARHGEF16 ARL4C ASAP3 ASB2 ASS1 ATP10A ATP11C ATP2A1 BATF2 BIN1 BIRC3 BLNK BLVRA C16orf96 C1S CACHD1 CCDC68 CCL20 CCL3L3 CCL4L2 CD101 CD1C CD1D CD1E CD207 CD226 CD300E CD36 CD82 CDC25A CDCA7L CDK20 CDK5R1 CHRM4 CKB CLDN1 CLEC10A CLEC12A CLEC17A CLEC1B CLEC4F CLMN CLTCL1 COQ2 CORO7 CORO7-PAM16 CPT1A CR1 CTSL CX3CR1 CXCL8 CXCR4 CYP27B1 CYP51A1 CYP8B1 CYSLTR1 DHCR24 DHCR7 DHRS9 DLL1 DLX3 DNAH11 DSEL DZIP1L EBP EDNRB EEPD1 EGR1 EGR3 ENKUR ENPP1 ENPP2 ERCC1 ERG28 EXTL1 FADS1 FADS2 FAM117A FAM78B FANCE FCER1A FDFT1 FDPS FGL2 FXYD6 FXYD6-FXYD2 GABRR2 GADD45G GAPT GGTA1 GIMAP8 GLDN GNB5 GPC5 GPRC5B GRAMD1C H2AC16 H2BC6 HIC1 HJV HLA-DOA HMGA2 HMGB3 HMGCR HMGCS1 HPSE HS3ST2 HSD17B7 IDI1 IFIT2 IHO1 INSIG1 INSM1 INSYN2A IQSEC1 ITGB8 KANK2 KCNH7 KCNMB4 KDR KLHDC8B LAMA1 LAMP3 LCT LDLR LGALS12 LGI2 LILRA5 LILRB4 LIPG LIPT1 LPCAT3 LYNX1 LYNX1-SLURP2 LYVE1 MAEL MAPK11 MCF2L MLXIPL MMAB MORC1 MRO MSMO1 MSX2 MUC12 MVD MVK MYLIP MYO15A NAV3 NCOR2 NID1 NKG7 NLRC5 NLRP7 NOL3 NOTCH3 NQO1 NR1H3 NTHL1 NTNG2 NUDT8 OCSTAMP OLFML1 OPTN P2RY12 P2RY13 PBX1 PDGFD PDK4 PGM2L1 PHACTR1 PHKA1 PKD2L1 PLA2G15 PLAAT3 PLAU PLIN2 PLPP3 PLTP PLVAP PMP22 PPARG PPFIBP2 PPP4R4 RAB20 RAB40B RAB42 RADX RAMP1 RARA RASL11A RFLNB RNF207 S1PR1 SACK1D SC5D SCD SCN1B SCN5A SDC3 SEMA4A SEMA6B SERINC5 SEZ6L SGO1 SHF SLC10A1 SLC16A10 SLC25A1 SLC25A20 SLC29A2 SLC45A3 SLC6A15 SLCO4C1 SMPDL3A SNCAIP SOCS3 SOD2 SPC24 SPNS2 SPRY1 SQLE SREBF1 SREBF2 SRPX ST14 STARD4 STING1 STON1 STON1-GTF2A1L STRIP2 SULT1C2 SYNPO2L SYT2 SYTL4 TAL1 TBC1D7 TBXA2R TGFA THBS2 THNSL1 TLR10 TLR4 TM7SF2 TMC4 TMEM135 TMEM163 TMEM178A TMEM26 TMEM61 TMEM97 TNFRSF11A TNFRSF13C TNFRSF21 TNNI3K TNS1 TPBG TPD52 TRDN TRIB3 TRO TSPOAP1 UNC13A UST VASN VEGFA VLDLR VWF WFDC1 ZDHHC23 ZNF385B ZNF730
Column: ALZ-22-e71117-s002.xlsx-Myelin_vs_Control_DEGs-Myelin_vs_Control_DEGs

Genes (195): ACKR3 ACTN2 ACY3 ADH7 ADM2 AGR2 ALDH1A2 ANKRD20A1 APOL1 AREG ATCAY AURKC BIRC3 C16orf89 C17orf113 C2orf15 CACNA1G CATIP CBR3 CCK CCL1 CCL22 CCL24 CCL3L3 CCL4L2 CCL5 CCL7 CCL8 CD1E CDC6 CDCA8 CFP CGB7 CHGB CHST2 CLEC4F CLECL1 CNPY1 CNR1 COL4A1 COL4A2 COL6A3 CORO2B CST6 CSTA CTLA4 CTNNAL1 CTSW CXCL8 CYP2B6 DCANP1 DMP1 DNAAF1 DNAAF8 DRD4 DSP DUSP2 EDNRA ENC1 ENHO EPOP F3 FA2H FAM187A FAM86B2 FBXW10B FGFR1 FZD9 GAL GATA5 GBP4 GDF7 GDPD4 GEM GFAP GIMAP8 GJA9 GNG7 GPA33 GPC4 GPR161 GPR45 GREM1 HAL HERC6 HLA-DQA2 HSPA2 ID4 IFI27 IFITM3 IGLON5 IGSF3 IL17B IL22RA2 INHBA ISG15 ITGB1BP2 IZUMO4 KALRN KITLG KLKB1 KLRB1 L1CAM LAMP3 LEAP2 LGI2 LY6E MAEL MB MCOLN2 MESP2 MICALL2 MMP1 MMP10 MMP12 MORC1 MT2A MYL3 NEFM NLGN4X NME8 NMRK2 NPPC NPTX2 NR4A1 NR4A3 NRAP NRGN NUDT8 OAS3 OCSTAMP PEG10 PHLDA2 PIEZO2 PKDCC PLG PLPPR3 PLS3 PNOC PRF1 PROKR2 PTGER2 PTPRCAP PTPRF RAMP2 RANBP3L RNF224 RSPO4 S100A12 SAMD13 SAMD9L SCG5 SEMA3G SERP2 SERPINE2 SGK2 SGPP2 SIRPD SLC5A3 SLC7A11 SMIM10L2B SNCB SOCS3 SORBS1 SPATA45 STAT1 STON1 STON1-GTF2A1L STYXL2 SYT7 TACSTD2 TFPI2 TIE1 TLE1 TLE6 TMEM132E TNC TNFRSF21 TNFRSF9 TNFSF15 TRAF1 TRIM9 TTC36 TUBA3E UBE2QL1 USP43 VCAM1 VEGFA VIPR1 YY2 ZBTB8A ZCCHC12 ZNF441 ZNF443 ZSCAN23
Column: ALZ-22-e71117-s004.xlsx-IgG_vs_Trem2_DEGs-TREM2_Antibody_vs_IgG_DEGs

Paper: PMC12872402
